Paper: PMC11381768
Source: Rummagene, which extracts columns of genes from supplementary tables. Genes are given as human symbols even where the study used another organism, and not in the table's order.

Column: mmc1.pdf-0-Unnamed_0
Genes (48): IKZF2 PRF1 GNLY CD40LG P2RY14 FOXP3 NFATC4 NFKB1 ADORA2A P2RX4 CD8A TNFRSF9 PDCD1 TLR5 NFATC1 ADORA2B TCF7 CD4 ADORA1 ADORA3 KLRK1 TLR2 EOMES CCL5 IL2RA NFATC2 NFAT5 P2RX5 NFATC3 P2RX1 CTLA4 CXCL13 RTKN2 LAIR2 TLR10 TLR4 P2RY6 LAG3 CCR8 ENTPD1 P2RX6 GZMA NT5E P2RY2 TLR1 TOX CD69 TLR6

Column: mmc1.pdf-1-IFNG
Genes (5): P2RX7 P2RY1 IL2 GZMB GZMK
